Paper: PMC5065763
Gene lists read by software from the paper's tables and supplementary files (Rummagene). Names were converted to human gene symbols, whatever the organism studied; row order is not kept.

Column: nihms-803081.nxml--Variable
Caption: and immune cell number and transcript abundance profiles of individual glands. To facilitate comparisons, **Table 1**  {PCI ⊖} and {PCI ⊕} comparisonsIL-10CCL28IL-12APerforinMMP-9
Genes (13): CCL28, CXCL8, TNFSF13B, ITGB2, IL6, IL17A, CXCL13, IL18, PRL, IL12A, IL10, MMP9, CCL21

Column: nihms-803081.nxml--V82_29
Caption: and immune cell number and transcript abundance profiles of individual glands. To facilitate comparisons, **Table 1**  {PCI ⊖} and {PCI ⊕} comparisonsIL-10CCL28IL-12APerforinMMP-9
Genes (8): CCL21, IL10, PRL, TNFSF13B, CXCL13, IL17A, CCL28, IL6
